Paper: PMC10950405 (part 3 of 3)
Gene lists read by software from the paper's tables and supplementary files (Rummagene). Names were converted to human gene symbols, whatever the organism studied; row order is not kept.

Column: mmc2.docx-6-Gene
Genes (45): APTX CACNA1C CAMK2D CAMK2G DAB1 DNM3 DST DTNA ENAH FHOD3 FNBP1 GIT2 IMMT KALRN KCNIP2 LDB3 LMO7 LRRFIP1 MECP2 MLIP MTMR1 MYH7 MYOM1 NEXN NFIA NPRL3 NTRK3 OBSCN PDLIM3 PDLIM5 PLEKHA5 RALGPS1 RTN4 RYR2 SEMA6D SH3KBP1 SLC38A10 SORBS1 SPEN TNNT2 TPM1 TRDN TTN UBE2F ZNF451
